Paper: PMC11361978
Gene lists read by software from the paper's tables and supplementary files (Rummagene). Names were converted to human gene symbols, whatever the organism studied; row order is not kept.

Column: Table1.docx-0-mAb_reagent
Genes (15): CCR5, CCR6, CD14, CD19, CD27, CD38, CD4, CXCR3, CXCR5, IL3RA, IL7R, KLRB1, NCAM1, PTPRC, TNFRSF4
